Paper: PMC10010336 (part 1 of 3)
Source: Rummagene, which extracts columns of genes from supplementary tables. Genes are given as human symbols even where the study used another organism, and not in the table's order.

Column: crc-21-0100-s08.xlsx-Table_S10A-Supplementary_Table_S10A_Differential_expression_analysis_of_M2_proteins_between_PDAC_and_tumor_adjacent_tissue_samples_Wilcoxon-rank_sum_test; crc-21-0100-s06.xlsx-Sheet1-Unnamed_1
Caption: showed a significant higher abundance in PDAC compared with the tumor-adjacent tissues (Fig. 3D; **Supplementary Tables S10A and B**)  Differential expression analysis of M2 and M4 proteins between PDAC and tumor adjacent tissue samples (Wilcoxon-rank sum test)  Click here for additional data file
Genes (290): CHST3, CD53, MYLK, S100A11, OLFML2B, NRP2, PDLIM3, TNFRSF6B, GPX8, PCOLCE, ITGA11, ANKH, GFPT2, CTSD, NCF2, HOPX, FZD7, CYBA, TAPBP, MMP12, P3H1, CNN3, MOB3A, SORBS1, OMD, SGCD, XAF1, RAB31, MDK, VNN1, FTH1, VCAN, TGFBI, SYNPO2, P4HA1, FMOD, CACNA2D1, SERPINH1, ADAMTS4, IL18R1, JUNB, SPARC, FGD5, LPP, TNC, CPXM2, MMP3, RFLNB, CTSZ, ISLR, PPIC, ZNF384, PDPN, SMTN, C5AR1, KIF26B, MMP7, LOXL1, SLC6A14, ANGPTL2, EFEMP2, QSOX1, PLOD2, FHL2, EFEMP1, TGM2, PDLIM7, MXRA5, HEPH, PLOD1, DKK3, THY1, FNDC1, RUNX1, EDIL3, PLAU, LRRC17, TPM1, LCN2, FLNC, DOK3, CTSH, TPM2, ECM1, RAB23, NKIRAS2, LOX, COL8A2, CTSB, SDC1, PLIN2, MAZ, ADAMTSL2, NTM, MRC1, HTRA3, MMP2, COL10A1, ICAM2, ENO2, C5orf15, SNED1, TNFAIP6, FAP, LMCD1, CAVIN3, FLNA, EDNRA, ANG, P3H4, ACTA1, ECM2, BASP1, ANTXR1, BACC1, P3H3, MRC2, GBP4, HTRA1, GPC1, FN1, ISG20, MRGPRF, COL3A1, ARL4C, CNN1, RNASE3, PDLIM4, CTHRC1, AEBP1, MSRB2, H1-5, SLC2A5, ACP5, PLXDC2, CARD11, NCF1, ITGA5, THBS1, IFI16, IL4I1, FTL, HIVEP2, P4HA2, SLC75A1, MMP14, KRT6B, PSMB10, PLEKHG1, FSTL1, MME, NEDD9, CACNB3, CEACAM6, SFRP2, CLEC11A, COL5A1, DPT, MATN3, FHL3, MCUB, TIMP1, TYMP, CALD1, SPON2, MEGF6, TAGLN, PDCL, GREM1, CCDC80, DYNC2I2, CEACAM5, CDH13, FILIP1L, CDH11, PDGFRL, STEAP2, MFSD1, CPZ, S100A4, APOL2, SRPX2, SLC15A3, MX2, IGFBP3, ARPC1B, CSRP2, COL12A1, ZNF532, SERPINF1, TIMP3, MYL6, FGF2, NPR3, OSMR, IGFBP7, HSPB7, LYZ, TMSB10, MFAP2, COMP, RCN3, ZDHHC20, LRRC15, VSNL1, TYROBP, ALOX5, FBLN2, TGFB1I1, CAPG, PRAF2, FBLN1, ITGB2, NNMT, TM6SF1, CRIP2, SYNC, MARCKSL1, COL5A2, C1QTNF5, DPYSL3, LGALS1, HK3, TIMP2, RAC1, POLR1G, MFAP5, GBP2, TAP1, H1-1, LTBP1, HAPLN3, GBP1, COL8A1, LMOD1, COL5A3, TUBB, FZD1, DENND3, GUSB, INHBA, IFI30, SFRP4, CNN2, GPC6, CTSK, FAM168A, AMPD3, CALHM5, TNFSF4, FBLN5, CSRP3, CSRP1, COL11A1, MFAP4, IGFBP5, LAMTOR4, KYNU, LOXL2, SLC29A3, FIBIN, ROR2, HMCN1, AMDHD2, ZEB1, COTL1, ALOX5AP, PALLD, CSTA, LTBP2, LTBP3, ALDOC, MMP11, TPM4, EMILIN2, PRRX1, ZYX, PLBD1, THBS2, CALB2, HDAC10, POSTN, CILP, NOTCH3, MSRB3, SULF1, KIAA0930, STAMBPL1, MFGE8, HLA-A

Column: crc-21-0100-s08.xlsx-Table_S10B-Supplementary_Table_S10B_Differential_expression_analysis_of_M4_proteins_between_PDAC_and_tumor_adjacent_tissue_samples_Wilcoxon-rank_sum_test; crc-21-0100-s06.xlsx-Sheet1-Unnamed_3
Genes (274): MUC4, MAFF, NECTIN4, RAB27B, MMP1, SEMA7A, MBOAT2, EPS8L1, KDM5B, INPP4B, TSPO, COL7A1, ELOVL1, UGT1A10, ANGPTL4, B2M, ADAM8, KRT6A, PKP3, ITGA2, DHCR7, IL1RN, HNRNPUL2, AKR1B10, SCEL, FER1L6, TFRC, CLIC3, CD55, LGALS4, LAMB3, CD58, ABHD17C, FXYD3, ERN2, IL1R2, TFF3, MISP, GALC, EFNB2, SVIP, GDPD3, EPS8L3, SLC15A4, TNFRSF21, KALRN, COL17A1, MAB21L4, HK2, EPHA2, ZG16B, CAPN9, KRT16, KRT19, IGF2BP3, MET, KRT7, MSMO1, S100A16, LPCAT2, INAVA, WFDC2, S100P, LPCAT4, ALAS1, FIP1L1, ANO1, CA13, TMEM62, AK4, MUC5AC, CSTB, GALNT5, CYP3A5, GCNT3, ENO3, PROM1, TSPAN3, PLEK2, ENTPD5, IFIT1, ALDH3B1, PGM2L1, SFN, PGK2, REG4, RHOC, A2ML1, MUC13, CDS1, S100A6, CA9, SULT1B1, GLB1L2, CD59, CYP2S1, ANKS3, BMP1, ITGA3, PLS1, TMEM45B, AHNAK2, SDCBP2, UGT1A6, SERPINB5, C1orf116, EVPL, PPL, SULT2B1, CEACAM1, LGALS3BP, TOP2A, MUC5B, BAIAP2L1, LDLR, HMGA1, TNK2, AGR3, ERO1A, MUC1, KLK10, PLAUR, SLC2A6, CDH17, ISG15, TSPAN8, MYO1A, ANXA10, GALNT7, TNS4, F3, SULT1C2, MGAT3, MKI67, TBC1D2, CTSE, ATP6V0C, TMC5, S100A10, MELTF, TFF1, ACTG2, NQO1, GSDMB, CORO2A, SERPINB3, TCN1, ST6GALNAC1, SDR16C5, KRT17, PIGR, SPRR3, ADAM9, MX1, ADGRG1, CEMIP, PLAT, CAPS, ITGB6, ADAM15, CALML4, LGALS3, SLC16A3, COXFA4L3, SPPL2B, FA2H, SCIN, HPGD, LAMC2, CD40, MACC1, BCAS1, SLPI, RHOF, CRABP2, VILL, B3GALT5, KRT13, LAMA3, OAT, ANXA1, RALGPS2, RACGAP1, ERAP2, CAPN8, CDCP1, FSCN1, AOC1, TGFB2, ACSL5, SP1, TRIP13, CDA, GPRC5A, VSIG2, ITGB8, TRIM29, ITPR3, INF2, DHRS9, OAS2, TSKU, MUC16, IGF2BP2, FOSL2, KIF23, BAIAP2, TEAD1, TFF2, ADGRG6, NT5E, AGR2, FERMT1, VSIG1, IFNGR1, CTDNEP1, KCTD15, MGLL, MSLN, RBM3, TNFRSF10A, XDH, SPINT1, MLPH, MIMS1, OCIAD2, CHMP2B, SP110, GDA, NPC1, ST3GAL4, ABLIM3, EPPK1, PFKP, UNC93B1, CHEK1, JPT1, OAS3, PROM2, TMPRSS4, S100A14, HLA-G, RNASET2, FANCI, LMO7, CDHR2, OASL, TMEM135, GPRC5C, IFI35, PTGES, TTYH3, CIP2A, PODXL, ZNF185, ANKRD22, PTTG1IP, CLDN18, IL18, SLC35F6, OAS1, FLRT3, HACD2, CYSTM1, PADI1, SIRT7, SLC44A4, ANXA13, TXNIP, PPP1R11, MED6, ADGRF1, PRSS8, SERPINB2

Column: crc-21-0100-s05.xlsx-Sheet_1-Supplementary_Table_S3_Top_25_most_variable_proteins_used_in_WGCNA
Caption: (n = 1925) across each dataset were used in the analyses in both cases (**Supplementary Table S3**)  Top 25% most variable proteins used in WGCNA  Click here for additional data file
Genes (1887): SPCS3, PCSK2, SEMA7A, LUM, NAIP, HBE1, RNASE1, GPT, ALAS1, CTSK, LRRC25, HLA-A, MCCC1, CALML5, IFNGR1, CALHM5, CAVIN3, HMGCS2, PLEK, SPCS2, SHANK2, RUNDC1, RPS10, PHGDH, RPL24, CRELD2, KRT5, C3AR1, VEZF1, S100A16, FMO3, ZAP70, SERPINH1, NCLN, DCDC2, HLA-DQB1, TRIAP1, SRP72, CAPG, HPX, SLC1A2, C1QA, CRP, SMOC2, FLRT3, ADIRF, SERPINA4, CHL1, P4HA2, GALNT11, CRISPLD2, B3GALT5, CD36, APOL1, MYL4, EPHA2, PIP, HLA-DOB, SRPRB, S100A10, SRP68, LOX, MASP2, MOB3A, KIF23, HMCN1, ARPC1B, BCHE, INPP5D, GYPC, GNMT, C5, MMP8, WFDC2, ECI2, YY1, MX1, EIF4E3, THY1, PLTP, CPE, HLA-B, QSOX1, ITGAM, FKBP2, POMP, LGALS1, CYP2S1, SOAT1, ABCA8, FAM13A, KAT2B, NDUFAB1, ICAM2, RNASE3, CORO1A, SULT2B1, HOMER2, RPL10, PACSIN1, MTHFD2, ADAMTSL2, C4orf33, RPL31, COL28A1, FHL3, PTP4A1, ARG1, P3H1, ODR4, PCSK1, GSTA3, SPTA1, GPD1, SFXN2, PDZRN3, H1-5, SLC25A15, NEDD9, PM20D2, ITGA2, SPI1, TMEM45B, HCK, DHX32, MASP1, OAT, APOC3, HBG2, EPS8L1, MXRA5, CALML4, NEFH, PARVB, CA4, GANC, COX11, SYTL1, NDUFB8, ITGA2B, TCN1, GFAP, ARPP19, AMT, SDC1, PEBP1, GDPD3, TMSB10, CA1, MX2, LAMA3, RSAD1, BKGD, SERPINC1, ZNF532, RPS13, POLR2D, SLC29A3, TMCO1, PIGX, ORM2, L3MBTL3, RIN3, AHCYL1, SLC39A14, SELENOK, REEP6, DAP, FAP, NOSTRIN, PARD6B, ERAP2, SDF2L1, APOH, TMEM214, MELTF, P3H4, MTUS1, FADS2, HK2, CELF2, UFL1, TCL1A, R3HCC1, PWWP2B, GALNT5, EIF3C, PPP1R14A, CD209, AMBP, AKR7A3, SERPINA1, CHRD, ZDHHC20, RALGPS2, MSI1, TPM4, ENTPD3, ANKH, MED6, S100A9, MYH11, FOXO3, TC2N, HVCN1, PLPP1, ARL4C, FMO1, COL11A1, APBB1IP, YBX3, ACP5, CPEB4, CFI, DAD1, CELA2B, PTRH1, CAPN9, PNLIPRP1, NDUFAF1, ALDH3B1, DTNA, CD58, CTRB2, VNN2, ANG, ACAP1, ATRN, BOLA3, SLC44A4, SERPINE2, TNFRSF21, SP1, CDA, SDCBP2, HSPA5, PCGF6, ISG15, SLPI, RAB3B, IRF8, MSLN, CDS1, PRSS2, GAMT, RARRES1, GSTM3, PNLIPRP2, LMF2, HSD17B7, ALDOB, CTSB, MTUS2, NLRP2, ANXA1, KANK4, IDO1, CTSS, TAP2, YOD1, ABHD17C, ERICH5, MUC5B, XPNPEP1, ANK1, C4BPA, HDAC10, ITGAL, IFT20, MSMO1, LOXL2, PDCD4, TNC, ERO1B, GLIPR2, LCK, HMGN5, SERPINB3, FGF1, ECM2, PPP1R12B, ASNS, CTSE, TPST2, MANSC1, KLK1, MYO5C, SNED1, GSK3A, TUBB4A, SLC2A1, THAP4, BMX, GCAT, MRC1, KCTD15, FZD1, FZD6, C1QTNF6, DCLK1, C5AR1, TNFRSF10A, TMEM63C, ENPP1, ADGRF1, FBXW11, GUSB, LAMA1, STARD10, DDX3Y, F11, HPR, PHYHIPL, CES1, SEC16B, HLA-G, LARP1, SPNS1, PTMA, PRTN3, SORBS2, HABP2, GNPNAT1, CLTCL1, MCCC2, FCGBP, RPL19, BCAT2, TMEM263, FBN2, ADAM15, MAST3, INHBA, SELENOF, SP110, SEC61B, PDLIM4, HYI, LRRC15, HDHD2, SLC43A1, CYBA, MEST, AHSG, MET, PALM3, CHGA, MLLT3, AHSP, TGFB2, DSG1, ENPEP, PLVAP, PODXL, APOF, FETUB, PADI1, BMP1, EVI2B, ADAMTSL4, UPF3A, FCGR2B, TYROBP, ANXA10, PSAT1, CD163, COMP, SURF4, CBR4, TSPAN8, PIGR, ABHD10, POSTN, FEZ2, SUSD2, HFE, RPL38, KITLG, FLNC, TSKU, PLEKHG1, PPIC, SLC25A22, TATDN3, GCNT3, SCD, SFRP2, EPS8L3, MECOM, AEBP1, ISOC2, CD93, CSRP1, OASL, ST6GAL1, MLPH, MUC13, RPS15, THBS2, SNRPF, GGT1, OLFML2B, SERPINB2, TMEM243, CD84, CAMP, CEACAM6, AKAP7, ATP1B1, PLCXD3, AFMID, PLAT, FGA, GP2, MUC6, SLC7A8, EPN3, SLC15A3, GSTM1, TMED3, LTF, NFX1, RAB7B, TRAF1, SPINT1, ERN2, HNF1B, NUDT6, CILP, GNB4, LENG1, ALDH1L2, ADA2, KRT23, SCARA3, SFN, HACD2, CP, FAM168A, IMPA2, CFP, COLEC12, C8G, SULT1C2, GOLPH3L, IFT25, CEACAM1, AGR3, SYCN, ALDH1A2, TFDP1, HDDC3, S100P, ELF3, FRAS1, ST3GAL6, OAS3, PTPRN2, PCK2, RFESD, SLIT3, PRX, LILRB4, CSRP2, HBG1, TMEM260, GGACT, CPXM1, ITGB8, RPS23, COA4, PPM1L, SPON2, CPZ, APOD, SSR1, RPL28, PYCR2, STARD5, MAGED1, UTS2, MRPL32, SND1, BGN, SYNC, SCG2, CYP4F11, TFF1, CNOT8, MAP1LC3A, CASP14, TGFBI, PDE1A, CKMT2, NECTIN1, SERPING1, INPP4B, GRAP2, FGR, VSNL1, CSTA, ITGB7, DCLK2, ACY3, TTYH3, PDLIM7, IFITM2, HMGA1, NOTCH3, CKM, HIBCH, RPS4Y1, SSR3, COL4A1, RPL3L, VAV3, PRSS8, CMA1, MBP, RBP1, ARSD, AMDHD2, EVPL, PGK2, MPDU1, FGG, YARS1, INF2, SLC10A7, KIAA0513, HSPB7, SPN, CHCHD2, LCP1, SORBS1, ANXA13, GCG, ANXA9, ACP3, SGSM3, PAIP2B, CEL, RSL24D1, SLMAP, DGLUCY, CHEK1, PRRC1, TMEM97, VWA2, S100B, IGF2BP2, ANKRD22, DPYSL3, DNAJC25, RPS5, FAM174B, C1R, NRAS, HSP90B1, KRT2, FGL2, FURIN, GIPC2, FGF2, PLG, PPY, LSP1, DMBT1, FSTL1, KDM5B, NGEF, APOA1, CFH, PTPRN, CHID1, CELA3B, MMP3, HP, TXN2, PDIA4, ELAPOR1, PYCR1, DCN, DTNB, DPM1, DHRS9, KRT6A, DHCR7, CHDH, EVL, RPL11, ALDH5A1, INS, TMEM51, CEACAM8, DENND11, LPCAT4, TF, CPS1, IL18R1, GSTM4, TRAF3IP3, COQ8A, TMEM62, IQCB1, PPP1R9A, MATN3, RHOC, SBSN, CR1, RPL4, GAP43, IGF2BP3, IFI44, FHL5, PPL, SELENOP, RPS26, SNCG, UNC93B1, EIF4EBP1, TSLIG3A, CNBP, SIRT7, STC2, SPINK1, JPT1, MRPL52, HID1, FBP2, HRAS, MITD1, APOL2, MYEF2, PRKRIP1, S100A11, SGCD, RPL34, PRPH, L1CAM, PTER, RPL5, FXYD3, THNSL1, ANO9, MFGE8, UGT1A6, ADH1C, GPATCH4, HNRNPUL2, REG3A, DNAJC3, TOP2A, TAPBP, ATPAF2, HOGA1, SBSPON, FMOD, SSC5D, CYP1B1, COL8A1, CFHR5, FRZB, PDPN, LTBP3, EEF1B2, CXCL8, SERF2, MRPL53, PDGFRA, SH2D1A, DUOX2, CPB2, EIF1AX, CD48, IGFBP7, FKBP11, MTHFSD, NPC2, CHGB, PGM3, AGR2, TPD52L1, MMRN1, FREM2, LAMA2, FABP3, PRSS1, CYP3A5, XAF1, ALG2, RPS17, MCUB, ADIPOQ, APOA2, PPIF, RPLP0, NIBAN1, PALLD, TMEM135, KRT19, ROMO1, SCIN, MST1, BPGM, TMEM35A, TIMP1, SEC14L4, GLT8D2, KRT6B, ADAMTS4, GALNT7, OGN, GDA, CTSD, ALDH3A1, OMD, CMC1, SLC35F6, STT3A, NPNT, ANKS3, ALDH1A1, SERPINF1, NOAZFP, IBTK, GPX3, EPB41L4B, FNDC3A, PLPP3, A1BG, NT5E, ADH1B, MPI, RPL32, PLA2G1B, GZMA, CLDN18, SYNM, CEACAM7, COL12A1, LMO7, AHNAK2, UFM1, AKR1B10, COL6A6, THSD4, GPR108, MED25, HPSE, TSPAN3, PLXNA2, MTARC2, ALDH18A1, HACL1, LOXL3, HIBADH, DHRS11, SVIP, RPL18, ABLIM3, KRT13, SLC15A4, SMAD2, PMM2, LGALS2, DLG2, HSD17B2, FHIP1A, IL1RN, PCCA, CPN1, CLC, UPRT, CA9, MAPK15, ACSL5, PLOD2, VGF, BASP1, MTSS2, RPS24, KIF1A, RPS18, VILL, MMP12, ITGA11, GJB1, LXN, OLFML1, EPB41, KRTCAP2, EPB42, CAPN6, COMTD1, DPAGT1, S100A12, CRISP3, ZYX, NLRC4, PROM2, CDH17, IL16, AGMAT, SCEL, IFI27L2, ADGRG6, C2, TMOD1, RAC2, MXRA7, GPX8, PLAC9, MSRB3, TCEA3, TTR, HCLS1, ECHDC3, MGLL, KRT7, ITIH3, XIRP1, FILIP1L, JTB, CD5L, LCN2, NRCAM, PARVG, MUC4, AZU1, FMO5, MS4A1, GLB1L2, EEF1A2, CYBB, TBC1D24, HSPA12A, ST3GAL4, CADPS, RAP2C, PKP3, RPL13, C1S, SLC27A2, PCOLCE, COX17, AKAP19, EEF1E1, TYMP, ITIH1, GFPT1, BCL2L15, GPRC5A, RPS28, MTURN, CPA2, AFM, C1orf116, C8A, MKI67, MPZ, UBA5, NUCKS1, RASSF2, LRG1, CCDC69, C1QC, MYO19, PGC, CD180, CELA3A, KIAA0319L, KRT10, DENND3, APOM, APCS, CNN3, H1-1, CTSG, CHMP2B, PRKCB, CLIC5, TNFRSF6B, COL17A1, RPL23A, SELL, MMP9, CTNND2, EDIL3, CPM, H1-4, COL5A1, HMGN1, AARS1, S100A1, HMGN2, RPL30, LPP, HBD, GP1BA, GHRL, RPS11, RUNX1, MRPS28, CPA1, GAS2, POLA2, IL4I1, JUNB, BCAT1, MUC16, ACSM3, SULF1, FCN1, ICA1, NCF4, PLXDC1, CETP, GAS7, KRT16, BPIFB1, PRRX1, FZD7, MT-ND1, MFAP5, NTN4, CACNB3, P3H3, EFEMP2, PDF, CDHR2, CAPN8, KLK6, SFRP1, ANGPTL4, C5orf15, NGFR, CD59, FAAH, TPM1, FER1L6, ZFP36L1, TMEM120B, PGM2L1, IDH2, OSTC, CLU, ALDOC, CRYAB, CRAT, PHACTR2, RPH3AL, SERPINA10, CNN2, RPN2, AGT, HIVEP2, TRAF4, CTDNEP1, DSC1, CES2, CCN1, ACAT1, TMEM126B, LMCD1, HMGN4, CSRP3, CASR, NCAM1, SCG5, CHRDL1, PTX3, SLC35A2, SLC16A3, PRAF2, SERPINB7, DPY30, FBLN2, TBP, SLC4A1, RPL29, PKLR, SIDT2, RIDA, CAMK1D, SERPIND1, PADI2, SAT2, FUNDC2, ALDH6A1, ZG16B, PIK3CD, TUBB, MBL2, SPP1, EIF5A, CA3, CADM4, FBP1, S100A14, GJA1, HBQ1, GSDMB, SLC33A1, MPEG1, NDUFB1, RFLNB, ITGB2, RRBP1, GFPT2, MGAM, CD3D, CHN2, A2M, FKBP14, TRIR, AIF1, AK4, IFRD2, MCFD2, SIGLEC9, LARP1B, VAT1L, PRG4, COXFA4L3, PLAU, FBXO7, GALC, ECSIT, TMC4, MT-ND2, GPX2, RPL37A, MRGPRF, LIPA, CD3E, PTPRC, SEC11C, GBP4, BCL7C, SERPINB10, NDUFAF6, EFHD1, RFTN1, TLR7, SCG3, RGS19, LGALS3, MGMT, REG4, KCTD16, RAB3A, ITGA5, FBXO2, ARL1, FERMT1, HSPB6, RBMS1, RPL3, PEG10, NTM, LYZ, ETFDH, PROS1, GMPPB, CLDN10, ADAM9, ASRGL1, NPC1, PPBP, DYNC2I2, UQCC3, NCF1, CA2, SLC1A4, OAS1, ANO1, TOMM20, VIL1, CDH13, NUCB2, NFIA, ABRACL, SERPINA6, MME, MLYCD, COL5A2, CA13, COQ3, FAM8A1, CKB, ITGA3, ACTA1, OCIAD2, MBOAT2, RBM3, RCN3, MGAT3, CACNA2D2, PBLD, KYNU, ACADM, HYOU1, SERPINA7, ABAT, NCS1, TUBA8, HM13, MYO1A, STMN2, SMPDL3B, DNAJB11, KRT17, PDLIM3, TMEM119, CLCA1, FIP1L1, KRT4, C4A, ADHFE1, CA8, RPS29, RAB39B, ISLR, HEPH, LAMC3, C6, AP1M2, PCSK1N, ZG16, FSCN1, MISP3, GLS2, KIAA0930, RGN, PLCB2, ITGAE, ALOX5, OSBP2, COLEC10, ABHD5, RPS27L, CYB5A, SMAD3, COL3A1, PPP1R1B, EARS2, IGFALS, GPLD1, NRP2, ST6GALNAC1, APOBEC3C, SIL1, SRP54, RPLP2, SLC2A5, INA, GNG11, FAU, CD74, TFF2, DDT, MEGF6, RPS6, GPR39, ANGPTL2, TNFSF4, RPL14, ART4, CLYBL, GGCT, SLC34A2, TRIP13, NFATC1, CDH11, SRPX2, ASPN, IL1R2, CRABP2, ACADL, IFI30, RPL23, RPS9, EIF2AK3, HS2ST1, GBP1, P4HA1, PTGES, SERPINI2, RPL35, ABI3BP, CD247, LGALS4, NNMT, UGT2A3, SLC6A14, C4BPB, THBS1, NECTIN4, TNS4, DBT, HSD3B7, SLC9A8, SLC3A1, FCN3, CYSTM1, DHRS2, MZB1, C9, PNLIP, YIPF6, JCHAIN, IL18, FGB, PRAM1, FOLR2, RNASE2, PSEN1, RPS4X, TXNIP, B3GALNT2, PLIN1, CACNA2D1, OXSM, TBXAS1, TRMT61B, APOB, HSD17B8, C3, AUH, BCAS1, PLIN4, DOCK2, PLS1, AMPD3, ACACB, SAR1B, ALG14, EPHX2, KNG1, SUCLG2, IGLL5, TAGLN, BPI, GFM2, IFI44L, LRRC17, FGD5, EDNRA, MARCKSL1, CXADR, TRAM2, IGFBP6, HLA-DQA1, YBX1, NOMO1, C4B, GPNMB, SERPINE1, TMEM181, KDF1, NUDT9, FA2H, SULT1B1, AKR1C2, F10, APOE, NCKAP1L, FAM20C, SEC61A1, COL21A1, UGT1A10, CALD1, SEPTIN6, PLEKHO1, TRMU, SERPINF2, CYP4F3, HK3, ARHGAP15, ADAM8, WDFY4, LGALS9, GPSM3, DDC, CORO2A, F13A1, F2, ZNHIT2, COX7B, MAZ, CLIC3, PTTG1IP, PDIA2, IFIT1, PRKCH, CD38, NPL, CD53, ANPEP, OTC, TIMP3, CNDP1, SERPINB9, KBTBD11, SERPINB5, APOA4, TMEM87B, RETN, TAP1, LCAT, RIPOR2, COL10A1, COBLL1, KLKB1, NEFL, HBB, STEAP2, COL7A1, PLEKHS1, FOSL2, DHTKD1, SEPTIN1, RAB26, GABARAPL2, MYL6, GPC6, ICAM1, GPRC5C, KLK10, TMEM147, GRAP, ISG20, MMP10, DCAF16, TMEM161B, MTARC1, SLC16A7, STAMBPL1, DMTN, APOL3, ZNF384, ERP27, RAB31, PDIA6, FCN2, RENBP, MCEE, GRB14, EMC4, TFF3, ACADS, HLA-DRA, CALB2, EDEM1, REG1B, LTBP2, PZP, MMAB, TUBB8, MYL9, DBH, FYB1, TSPO, KRT14, COL2A1, AADAC, C1QTNF5, RAB23, HLA-DRB3, TRIM29, WAS, FMN1, FLNA, BDH1, FAM162A, RARRES2, VSIG4, RPL15, ATG4A, ARFGAP3, CARD16, GZMK, FBN1, DHRSX, KRT20, PRKAR2B, RAB37, BAIAP2, IGFBP5, OSMR, SLC38A2, RAP1GAP, NEDD4L, ARSL, PROM1, TMX4, DCD, COL14A1, PDZK1, MAFF, ITPR3, TTC39A, RPS7, GPHN, TBC1D2, TIMP2, NADK2, KRT78, TGM2, RAB3C, ECM1, REG1A, MMP2, SUCO, RNPC3, STXBP6, GBP2, DDRGK1, CTSH, MAB21L4, PSMB10, PAPPA, F5, HTRA1, SNCA, TFRC, KALRN, HBZ, SLC75A1, KCTD14, ITIH2, THBS4, GLUD2, ZNF185, FHL2, CSF1R, TMC5, COBL, CALHM6, CPN2, ENTPD5, CHCHD1, ENO3, SEC23B, EPCAM, MAT1A, BIN2, GPT2, TLR2, HKDC1, TRAM1, FUT1, ALOX15, ARHGAP25, CARD11, NEFM, SARDH, VSIG1, FANCI, COTL1, PLSCR4, GATM, SCD5, CAPS, PABPC4, NQO1, SLC4A4, MMP7, INTS15, MT-ND5, QPCT, FBLN1, HTRA3, TTYH2, PLIN2, PROZ, FHL1, RACGAP1, CSTB, ZNF24, ITGB6, DDOST, CCDC149, GCSH, CHI3L1, TPM2, SLC2A6, EIF1AY, SNTB1, CD99, COL1A1, CDK5RAP3, DPEP1, RBKS, TNFAIP6, ROR2, KIF21A, COL8A2, GPC1, KIF26B, BCKDHB, MAP7, SLC12A8, FCGR1A, TEAD1, UIMC1, KRT1, CCDC47, SYT7, ALB, SYNPO2, EFEMP1, C7, FGL1, WASHC2A, GP1BB, FOS, C11orf58, LBP, SPRR3, S100A6, SDR39U1, TIAM1, HOOK1, COX7A2, LGALS3BP, HAPLN3, HPGDS, GASK1B, NCCRP1, CYTH4, C8B, ASB9, GRK5, ARHGAP9, XDH, MACROD1, SHBG, PODNL1, C1QTNF7, IGFBP3, SDR16C5, ITGA7, PIGQ, MFAP4, OS9, GRB10, CTNNAL1, F3, MISP, TMT1A, HERPUD1, B3GALNT1, ARFIP2, EPPK1, RAB27B, LAMB3, THNSL2, ADD2, EIF2S2, HLA-DMA, CLEC3B, ERLEC1, MMP14, LOXL1, GCHFR, NAP1L5, CTH, CD14, RPS8, LTBP1, FN1, SPON1, NPR3, SACK1F, CFHR1, ADA, COX6B1, LMAN1, CUZD1, BACC1, NINJ1, TM6SF1, STX11, BANF2, DPT, SRPRA, PFDN4, CTSZ, LPCAT2, SRPX, SERPINI1, SST, FTL, HPGD, TNK2, MNDA, MFAP2, FIBIN, ACE2, RPL7, PRELP, TUBB2A, FTH1, SLC25A6, TBL2, SKAP1, PROC, SLC2A3, IFI16, RAC1, OAF, POLK, B2M, SSR4, DNAJB4, MB, P4HB, EPX, PI16, PCCB, PLA2G2A, GIMAP7, LAMC2, CIP2A, NAA16, SRP19, CRABP1, PYGM, MMP1, RAB39A, STK16, ALG13, SLC39A7, MIMS1, TMSB4X, LDLR, KSR1, MOXD1, AMY2A, PDK2, ATP6V0C, PYROXD2, SET, ALOX5AP, SCLY, NUDT12, SYBU, MRC2, PLCB1, RNASE4, HGD, CRIP2, WNK2, CHCHD6, TMED2, CDCP1, ZNF706, ACADSB, C19orf25, ACSS1, CTHRC1, RHOF, PDGFRL, RWDD4, CEACAM5, NCF2, COL5A3, POTEF, TAGLN3, NKIRAS2, ADH4, BAIAP2L1, AOC1, SFRP4, ADSS1, FAHD2A, ETFRF1, PDCL, ADGRE2, H1-2, HACD4, ITGAX, NFXL1, PBX1, PTRH2, GTPBP3, CPXM2, HGFAC, ELOVL1, AKT1S1, FCER1G, A1CF, HRG, LDHD, SPCS1, PYM1, ALG5, H1-3, EMILIN2, EIF3J, LDB3, MMUT, AOX1, PALM2AKAP2, FAM3B, SLC38A9, RPL9, TM9SF2, FGFBP1, CPT2, POLR1G, DOK3, GSTM5, LMOD1, PLXDC2, VCAN, SKAP2, A2ML1, ADGRG1, MFSD1, PLAUR, PFKP, PON1, RAB3D, PLOD1, SRGN, DES, TEX30, NEBL, SERPINA3, NMRK1, SLC41A1, CLGN, SH3YL1, COX7A1, TPPP, ITIH4, ZNF629, PROX1, TUBB1, MYLK, NFIC, AGA, SPPL2B, C1QB, SELP, SEC63, PHYHD1, CHST3, ADAM28, SIRPA, SEL1L, INAVA, HOPX, MUC5AC, SLC37A4, SLC1A1, CYCS, ELN, ORM1, LAIR1, TUBB2B, FNDC1, STK32C, MMP11, ZNF362, S100A8, CLPS, CPA3, ANTXR1, NQO2, LRIG1, VNN1, DNAJC12, SMTN, RPL22L1, GSTT1, LIPE, SUPT3H, AMY2B, MGST1, GBP5, PRSS3, FUOM, GREM1, MKNK1, KCTD21, EPHX1, RPL18A, PLBD1, TMBIM6, FBLN5, CYFIP2, GAL3ST4, OLFM4, KRT9, ERO1A, SCGN, EPB41L5, OGDHL, GK, MUC1, LRRC59, PSD4, IQGAP2, DNAJB5, OLFML3, OAS2, PPP1R11, ALDH1L1, CFTR, AP1S1, LIAT1, ARFGEF3, MDK, PADI4, ARL6IP6, DHRS13, SPARC, SLC16A10, SPTB, CELA2A, ACAN, ZNF622, FCGR2A, CTRC, MRPL34, PRKCQ, LAMTOR4, VTN, MACC1, GC, CLEC11A, CD40, LRP8, PGLYRP2, RGS14, MSRB2, CPB1, IFI35, TGFB1I1, CHIT1, PYURF, PRDX4, SCN7A, SRR, GIMAP4, ENO2, HDLBP, CEMIP, MTIF3, S100A7, PGPEP1, CTRL, CHST12, KRT18, BCL2, CA12, TMPRSS4, EFNB2, APOC1, MANEA, RPS2, LCP2, PLEK2, DKK3, FABP4, MARS2, S100A4, COA1, FABP1, CD55, VTCN1, MPO, RNASET2, ZEB1, ACTG2, C5orf22, VSIG2, COL1A2, IGFBP2, CCDC80, SEC62, PGM5, CNN1
